Gene lists read by software from the paper's tables and supplementary files (Rummagene). Names were converted to human gene symbols, whatever the organism studied; row order is not kept.

Genes (38): MED12, CRADD, COL9A2, SYPL1, ITPR2, ERGIC3, DYNC1H1, ZC3H14, UBA7, SON, ARX, DDX47, ZFR, ACTB, MYT1, DNAH3, DHX58, BCL11A, NEXMIF, CHAMP1, P4HTM, KIF1B, LAMB1, CYFIP2, ZKSCAN1, TRIO, NTRK1, SAMD9L, MECP2, SCN1A, ANKRD11, RAI1, GRIN2A, PPP2R5D, CTBP1, POLR2F, HNRNPK, HUWE1
Column: 439_2021_2268_MOESM11_ESM.xlsx-Supplementary_Table_1-Gene
Caption: Supplementary file11 (XLSX 41 KB)

Genes (9): KIF1B, NTRK1, DNAH3, ITPR2, ZFR, SYPL1, POLR2F, ERGIC3, ZKSCAN1
Column: 439_2021_Article_2268.nxml--Gene
Caption: S1D. Nine novel candidate genes for ID were also found (Table 1, 2 and **3**)  Gene function and literature description of novel candidate genesNTRK1SYPL1ITPR2ZKSCAN1ZFRPOLR2FDNAH3ERGIC3KIF1B

Paper: PMC8197721
